Source: Rummagene, which extracts columns of genes from supplementary tables. Genes are given as human symbols even where the study used another organism, and not in the table's order.

Genes (20): CD79A CD1A IL7R CCL5 LYZ CLEC10A S100A9 PRF1 LST1 GZMB CD207 MS4A1 FCER1A LDHB CD86 CD74 GZMK FCGR3A HLA-DRB1 CD274
Column: mmc2.xlsx-CDS20-Supplementary_Table_1
Caption: markers of newly described blood DC populations (Villani et al., 2017) and activation traits (**Table S1**)  Table S1. Primer panel targeting 20 transcripts, related to figure 1

Genes (119): CD40 KLRB1 CDH1 CD70 IDO1 SELPLG GNLY ITGAV NCAM1 TESC DENND1B IFNG XCR1 XYLT1 CLEC10A CD274 CD34 IL15 IL31 MMP25 LAMP3 CD81 TCF7L2 SIGLEC6 CD96 CD80 SOD2 LY9 BATF SLA2 TFRC CXCR2 PTPRC CD83 S100A9 B2M ERAP1 ATP1B3 LAIR1 ALPL CCL4 JCHAIN CD1C FGFBP2 TNF CXCL3 IL1B F13A1 NR2C2 IL4 FCGR2B VCAN HLA-DRA NRP1 IL26 SP110 NCF2 CTSS LIMA1 ICAM1 PSMD10 CBLB IL10 IFIH1 PDIA3 CD164 FCGR1A GZMB CD5 LIPA RPS5 CD19 AXL GAPDH PSMA1 MRC1 S100A8 IL13 IL32 CYP1B1 CLEC9A FCER1A PRF1 TAP2 TAP1 LAIR2 CCL5 CCR7 DERL3 CD8A IL9 NLRC3 IL22 CD4 CXCR1 CLEC4C TLR10 ETS1 CSF3R IL2RB RNASE2 LILRB4 JUNB TMEM176B CD226 CD3E CXCL8 PSMD2 CD22 SERPINF1 CRLF2 IRF7 LCK TNFRSF10B COX7C CD14 CD93 CD209 GZMH
Column: mmc4.xlsx-CDS127-Supplementary_Table_3
Caption: cell subtypes within complex cellular systems, we designed a primer panel targeting 127 transcripts (**Table S3**)  Table S3. Primer panel targeting 127 transcripts, related to figure 3

Genes (46): LYZ BIRC2 SQSTM1 HLA-DPA1 FCGR3A CCL5 LDHB TYRP1 GZMB CD274 SOCS1 S100A9 SOCS3 FCER1A IL7R CD86 CD74 LYN IL10RA CD207 SOCS6 CYBB IDO1 NFKBIZ CLEC10A PSME1 MYC MALT1 PRF1 IGFBP7 GZMK IRF4 CD80 HLA-DRB1 CD79A STAT3 IRF1 LST1 MLANA MS4A1 CD70 SOCS5 NFKB1 CCL22 CD1A HLA-DQA1
Column: mmc3.xlsx-CDS52-Supplementary_Table_2
Caption: was scaled to 52 targets including 3 negative controls and compared with standard DropSeq (**Table S2**)  Table S2. Primer panel targeting 52 transcripts, related to figure 1

Paper: PMC7900351
